Paper: PMC3707751
Source: Rummagene, which extracts columns of genes from supplementary tables. Genes are given as human symbols even where the study used another organism, and not in the table's order.

Column: 1471-2407-13-326.nxml--Unnamed_0
Caption: Summary information for the gene expression measurements is presented in Table **2**  Summary statistics for gene expression levels among the patient populationNameϮRABEP1PGR*NAT1*PTP4A2SLC39A6*ESR1*EVLTBC1D9*FUT8SCUBE2GATA3MELKTCEAL1XBP1PLK1IL6STDSC2CX3CL1ATAD2BUB1CENPACKS2GABRP*GMPSLRBA*MAPRE2MCM6PFKPST8SIA1TPBGTRIM29YBX1
Genes (25): PTP4A2, MELK, MCM6, PLK1, CKS2, DSC2, GATA3, TPBG, SCUBE2, TCEAL1, FUT8, ST8SIA1, XBP1, IL6ST, EVL, BUB1, RABEP1, GMPS, CENPA, ATAD2, YBX1, PFKP, CX3CL1, MAPRE2, TRIM29
